Paper: PMC6712859
Gene lists read by software from the paper's tables and supplementary files (Rummagene). Names were converted to human gene symbols, whatever the organism studied; row order is not kept.

Column: 13020_2019_Article_252.nxml--Protein_name
Caption: identified protein–protein interaction network, including TGFB1, RHOA, ILK, FLNA, RAC1, LYN, CDC42, FGG, FGB, DHX1**5**  Expression validation of differentially expressed proteins by PRM analysis (GZZSZTW vs. Blank)Fold changeTGFB1RHOAILKFLNARAC1LYNCDC42FGGFGBDHX15PKMRAB15RAB1BGIPC1
Genes (14): CDC42, DHX15, TGFB1, FGG, PKM, ILK, RHOA, LYN, RAB1B, FGB, RAB15, RAC1, GIPC1, FLNA
